Source: Rummagene, which extracts columns of genes from supplementary tables. Genes are given as human symbols even where the study used another organism, and not in the table's order.

Genes (38): ADGRG3 ADGRG6 ANKH ASPH ASPHD2 AXIN2 BATF3 BEX2 BLVRA BMAL2 CCDC170 CCSAP CLEC4A DOCK2 DPEP1 FAIM FSCN1 GGT7 GLI1 GNG4 GPR107 IRF2BP2 KHDRBS3 KLHL8 KYNU LYSMD2 MCUB PIK3AP1 PTP4A3 SPHK2 TMEM150C TRNP1 VANGL2 VAV3 VNN1 ZNF518B ZNF665 ZNF75A
Column: Table_2.XLS-Sheet1-Unnamed_1
Caption: status of 13 samples. And the gene expression levels of 19-GPS were detailed in (**Supplementary Table 2**)  The gene expression values of 19-GPS in CRC samples with different percentages of tumor cells  Click here for additional data file

Paper: PMC7658404
